Paper: PMC3372647
Gene lists read by software from the paper's tables and supplementary files (Rummagene). Names were converted to human gene symbols, whatever the organism studied; row order is not kept.

Column: v1.xml-Table_1-Protein
Genes (29): CELF4, CSTF2, CSTF2T, DAZ1, DAZ2, DAZ3, DAZ4, DAZAP1, EWSR1, FUS, HNRNPA0, HNRNPA1, HNRNPA1L2, HNRNPA2B1, HNRNPA3, HNRNPAB, HNRNPD, HNRNPDL, HNRNPH1, HNRNPH2, HNRNPH3, PSPC1, RBM14, RBM33, SFPQ, TAF15, TARDBP, TIA1, TIAL1
